Source: Rummagene, which extracts columns of genes from supplementary tables. Genes are given as human symbols even where the study used another organism, and not in the table's order.

Genes (7): BGLAP, CCL2, GAPDH, HMOX1, SOD1, TNFRSF11B, TNFSF11
Column: OMCL2021-8836599.nxml--Genes
Caption: SYBR Premix Ex Taq II (TaKaRa MiniBEST Universal). The primer sequences are listed in **Table 1**  Primer sequences for real-time qPCR analysis of the mRNA expressionRunx2ALPOPGRANKLOCNCOL-IHO-1SOD1GPXMCP-1GAPDH

Paper: PMC7810558
